Paper: PMC6364676
Gene lists read by software from the paper's tables and supplementary files (Rummagene). Names were converted to human gene symbols, whatever the organism studied; row order is not kept.

Column: v1.xml-Table_1-Gene
Genes (46): CDH1, GALNT12, SDHAF2, MLH1, MSH6, STK11, FANCA, CHEK2, PMS2, ATM, RAD51C, BMPR1A, HOXB13, RB1, MET, VHL, MSH2, RAD50, BRIP1, MEN1, WT1, PALB2, FH, SDHC, NF2, SDHB, PTEN, NBN, EPCAM, TP53, ATR, RET, EGFR, TSC2, BRCA2, RAD51D, DICER1, BARD1, BRCA1, NTRK1, APC, SDHD, MRE11, SMAD4, MUTYH, TSC1
